Source: Rummagene, which extracts columns of genes from supplementary tables. Genes are given as human symbols even where the study used another organism, and not in the table's order.

Genes (9): CXCL8 FKBP5 GPX3 ID1 ID3 NR4A2 OMD SFRP1 SPON1
Column: pgen.1001279.s021.xls-TableS13-Unnamed_2
Caption: analysis. We verified that these newly cultured cells responded to each treatment as expected (**Table S13**)  Treatment response in primary versus immortalized cells.(0.02 MB XLS)  Click here for additional data file

Genes (2419): A2ML1 AADACL2 AAMDC AASDH ABCA13 ABCA5 ABCA8 ABCB8 ABCC4 ABCG2 ABCG4 ABCG8 ABHD10 ABHD12B ABITRAM ABL2 ABT1 ABTB2 ACADL ACADVL ACBD3 ACCS ACER1 ACER3 ACOT4 ACOX3 ACP6 ACTL10 ACTR8 ADA ADAM10 ADAM12 ADAM33 ADAMTS14 ADCK1 ADCK2 ADCY6 ADGRV1 ADH4 ADI1 ADK ADM2 ADORA1 ADPRM ADSS1 ADTRP AEN AFF3 AFG2A AFG2B AGA AGFG1 AGMAT AGR2 AGTR1 AGTRAP AIG1 AJAP1 AK3 AK7 AK9 AKAP10 AKAP13 AKAP6 AKAP7 AKAP8 AKAP8L AKIP1 AKR1C3 ALCAM ALDH7A1 ALDH9A1 ALDOB ALG1 ALK ALKBH3 ALOX15 ALPK2 AMACR AMDHD1 AMH AMIGO1 AMT ANAPC13 ANGEL1 ANGPTL1 ANGPTL6 ANK2 ANKDD1A ANKMY1 ANKRD27 ANKRD42 ANKRD44 ANKRD50 ANKRD6 ANKS3 ANO2 ANO4 ANO7 ANP32E ANXA13 ANXA5 AP1G2 AP3B2 AP3S2 AP4E1 AP4M1 APBA1 APBB1IP APEH API5 APIP APLP1 APMAP APOL2 APOL4 APOL6 APPL2 AQP9 ARCN1 ARFIP2 ARHGAP15 ARHGAP22 ARHGAP24 ARHGAP26 ARHGAP32 ARHGEF19 ARID4A ARL14EP ARL4A ARL4D ARL5B ARNT ARPP19 ARRB1 ARSA ARSG ARVCF AS3MT ASB13 ASB6 ASB7 ASCC1 ASF1A ASF1B ASIC4 ASL ASNSD1 ASPHD2 ATF6B ATG10 ATG101 ATG12 ATG16L1 ATG2B ATP11A ATP11B ATP1B1 ATP1B3 ATP23 ATP2B1 ATP4A ATP5MC1 ATP5MK ATP5PO ATP6V0A1 ATP6V0A2 ATP6V0E2 ATP6V1C1 ATP6V1E2 ATP6V1G2 ATP6V1G3 ATP7B ATP8B1 ATP9A ATP9B ATPAF2 ATXN1 ATXN7 AVL9 AXIN1 B3GALT4 B3GLCT B4GALNT3 B4GALT1 B4GALT2 BAAT BAIAP2 BARHL2 BAX BBS2 BCAS1 BCKDHA BCL2L13 BCR BEND6 BEST1 BEST3 BET1L BFAR BHLHE22 BHMT2 BICDL1 BID BIK BIN2 BKGD BLOC1S3 BLOC1S5 BLVRA BLVRB BMAL1 BMERB1 BMP1 BMP6 BMPR1A BNIP1 BORCS5 BPHL BPI BPIFC BRCA1 BRD1 BRD3 BRI3 BRK1 BRPF3 BST1 BTBD10 BTG3 BTN2A2 BZW2 C10orf90 C12orf43 C12orf60 C17orf75 C18orf54 C19orf12 C19orf25 C1QTNF1 C1QTNF6 C1QTNF8 C1orf159 C1orf162 C1orf52 C1orf54 C1orf94 C22orf31 C2CD2 C3 C3orf52 C4orf17 C6orf62 C6orf89 C8orf33 C8orf58 C9orf152 C9orf40 C9orf72 CA2 CA8 CABCOCO1 CABLES2 CACFD1 CACUL1 CADM1 CADM2 CAGE1 CALCRL CAMK1 CAMLG CAMTA2 CANX CAPN9 CARD10 CARD8 CASD1 CASP7 CASP9 CASR CAVIN3 CBLB CBR3 CBR4 CBS CBY1 CC2D1A CC2D1B CCDC136 CCDC14 CCDC170 CCDC171 CCDC190 CCDC198 CCDC27 CCDC32 CCDC66 CCDC8 CCHCR1 CCL15 CCL16 CCN2 CCN4 CCN6 CCT5 CCT6B CCT8 CD151 CD226 CD300A CD300C CD4 CD5L CD69 CD70 CD72 CDC34 CDC42BPA CDC42SE1 CDC7 CDCA7L CDH11 CDHR2 CDIN1 CDK2AP1 CDK5RAP2 CDK7 CDKL1 CDS2 CDSN CDV3 CDX1 CDYL CEACAM19 CEBPB CELA1 CELA3B CENPC CENPN CENPQ CENPU CENPV CEP15 CEP41 CEP70 CERS4 CETN1 CFAP20 CFAP251 CFAP263 CFL2 CFLAR CGGBP1 CGNL1 CHCHD4 CHCHD6 CHD1 CHD1L CHD2 CHIT1 CHMP6 CHPT1 CHRAC1 CHRNA5 CHRNB2 CHST3 CHURC1 CILP CLCNKB CLDN15 CLDN23 CLDN7 CLDND1 CLEC11A CLEC2B CLEC3B CLEC5A CLIC5 CLIP3 CLTCL1 CLXN CMPK1 CNDP2 CNIH4 CNKSR3 CNN2 CNOT1 CNOT9 CNTNAP2 COA6 COA7 COG2 COG6 COG7 COL23A1 COL4A4 COL5A1 COL8A1 COLEC11 COMMD10 COMMD2 COMMD6 COMMD9 COPB1 COPB2 COPG2 COQ5 CORO2A COX16 COX6B1 COX7A1 CPA3 CPA4 CPE CPEB1 CPEB4 CPLANE2 CPM CPNE1 CPNE4 CPS1 CPSF1 CPT1A CPT1C CPZ CRABP1 CREB1 CREG1 CRELD1 CRHR2 CRIPT CRISPLD2 CRK CRLS1 CRNKL1 CRTAC1 CRTAM CRYBB1 CRYBB2 CRYGS CRYZ CSF1R CSMD1 CSNK1A1 CST4 CSTB CTBP1 CTCFL CTH CTLA4 CTNNAL1 CTSF CTSO CUBN CUEDC1 CWF19L1 CWF19L2 CX3CR1 CXCL16 CXXC1 CYB561D1 CYB5A CYB5D2 CYFIP2 CYLD CYP24A1 CYP26A1 CYP2U1 CYP3A43 CYP3A5 CYP4F11 CYP4V2 CYP7A1 CYTL1 CZIB DAAM1 DAD1 DAP DAP3 DAPK1 DAPK3 DARS1 DAXX DBNDD2 DCAF4 DCAF4L2 DCAF8 DCHS1 DCHS2 DCLRE1B DCTD DCTN5 DCTN6 DCXR DDO DDOST DDX1 DDX10 DDX24 DDX43 DDX51 DDX55 DDX59 DECR2 DEFB119 DELE1 DENND10 DEPP1 DEXI DGCR6L DGCR8 DGKE DGKQ DHCR24 DHDDS DHODH DHRS1 DHRS2 DHRS4 DHRS4L2 DHRS7 DHX35 DHX36 DHX38 DIDO1 DIMT1 DIPK1A DIPK2A DISP2 DLC1 DLGAP2 DMAC1 DMGDH DMKN DMRT2 DMRTA1 DMXL1 DNAAF1 DNAH7 DNAI3 DNAI7 DNAJA4 DNAJB6 DNAJC21 DNAJC25 DNALI1 DNHD1 DNPH1 DNTTIP1 DOCK2 DOCK5 DOCK7 DOCK8 DOCK9 DPF3 DPH3 DPH5 DPPA2 DPYSL4 DR1 DRAM2 DRC10 DRC2 DRC8 DRC9 DRD2 DRG1 DRG2 DSC2 DSCC1 DSG3 DSTYK DTD2 DTWD2 DUOX1 DUS3L DUSP14 DUSP18 DUSP5 DYNC1I2 DYNC2I1 DYNLT1 DYRK4 E2F3 EAPP EBAG9 EBPL ECH1 ECHDC3 ECI1 ECM1 EDC3 EED EEF1E1 EEF2KMT EFHB EFNA5 EFS EGFL7 EID1 EIF2B2 EIF3C EIF3G EIF5 EIF5A ELAVL2 ELK3 ELMO1 ELOVL4 ELP3 EMC1 EMC6 EMC8 EMP1 EN2 ENOSF1 ENPEP ENPP4 ENTPD1 ENTPD4 ENTPD5 ENTPD6 EPB41L1 EPB41L5 EPC1 EPCAM EPDR1 EPG5 EPHA1 EPHX2 EPS15 EPS8L1 ERAP1 ERAP2 ERCC5 ERCC6 ERCC6L2 ERGIC1 ERGIC2 ERICH1 ERO1B ESCO2 ETNK1 ETV2 ETV5 EXOC2 EXOC4 EXT1 EYA1 EYA2 F12 F3 FAAH FAAP20 FABP4 FADS2 FAHD1 FAIM2 FAM107B FAM110A FAM110B FAM114A2 FAM120B FAM13A FAM171B FAM174C FAM181A FAM43B FAM53A FAM76B FAM8A1 FANCA FARP1 FARS2 FBL FBXL17 FBXL5 FBXL7 FBXO16 FBXO27 FBXO28 FBXO32 FBXO34 FBXO36 FBXW2 FCAR FCRLB FDX1 FECH FEM1C FERMT3 FGD2 FGF1 FGF10 FGF4 FGL1 FGL2 FHIP1B FHIP2A FIBP FIG4 FLNC FLRT1 FLVCR1 FLVCR2 FMN2 FN3KRP FNBP1L FOLR3 FOXC2 FOXD3 FOXRED1 FPGT FPR2 FRA10AC1 FRMD4A FRMD5 FRMD6 FRRS1L FRY FSIP1 FSTL5 FTSJ3 FUCA2 FUT2 FXN FYCO1 FYN FZD6 FZD8 G3BP2 G6PC3 GABBR2 GABRA1 GABRB3 GABRG3 GADD45G GADL1 GAL GAL3ST3 GAL3ST4 GALC GALK2 GALNT12 GALNT16 GALNT18 GALNT2 GALNT4 GALT GAP43 GAS2 GAS2L1 GASK1B GBP3 GC GCDH GCN1 GCNT1 GCNT2 GDE1 GDF2 GDI2 GFM1 GFRA2 GGNBP2 GGPS1 GGT6 GGT7 GHSR GIPC1 GIPC3 GIPR GJA4 GLB1 GLIPR2 GLO1 GLP2R GLRA1 GLRX3 GNAI3 GNAL GNB1L GNB5 GNL2 GNL3 GNPTAB GNPTG GNRH2 GOLGB1 GOLIM4 GOLPH3 GON7 GORAB GPAM GPANK1 GPATCH2L GPBP1L1 GPR135 GPR180 GPR62 GPX4 GPX7 GRHL2 GRHPR GRIK1 GRIN2A GRIN3B GRM5 GRP GRPEL1 GSC2 GSDMA GSDMD GSDME GSKIP GSTM1 GSTM2 GSTM3 GSTM4 GSTT1 GSTT2 GSX2 GTF2H1 GTF3C4 GTSF1 GUCA1B GUF1 GULP1 H2AC13 H2BC17 H3-3B H3C3 H3C6 H4C12 H4C3 H6PD HAAO HADHA HAGHL HAO1 HAPLN1 HAPLN4 HAPSTR1 HARS2 HAS1 HAUS1 HAUS3 HAUS4 HBS1L HCLS1 HCN3 HDAC7 HDDC3 HDGFL1 HDHD2 HEBP1 HECTD2 HELB HEMK2 HERPUD1 HEY1 HEYL HHEX HIBADH HIBCH HLA-DPB1 HLA-DQB1 HLA-G HLCS HMBOX1 HMBS HMG20A HMGB1 HMGN4 HMOX1 HNRNPH1 HOGA1 HOOK1 HOXA3 HOXB2 HOXB8 HOXB9 HOXC11 HPS1 HPS5 HRH2 HRH4 HSD17B12 HSD17B14 HSD17B8 HSPA14 HSPA2 HSPA4 HSPBAP1 HTATIP2 HTR3E HTR4 HTR7 HUS1 HYAL3 IFI27L1 IFI44L IFIT5 IFITM2 IFNA7 IFNAR1 IFNGR2 IFT27 IFT54 IFT74 IGF2R IGFBP5 IGFBP7 IGSF10 IKBIP IL10RB IL15 IL17D IL17RA IL17RC IL18RAP IL19 IL1RAP IL20RB IL21R IL22RA1 IL27RA IL2RA IL6 IL7R IL9 IMMP2L IMMT IMPA1 IMPG2 INCA1 INF2 ING2 INKA2 INPP5E INSIG2 INTS12 INTS7 INVS IPCEF1 IPO7 IQCB1 IQCH IQCN IRAG1 IRAK1BP1 IREB2 IRF2 IRF4 IRF6 IRF8 IRX1 IRX4 IRX5 ISCA1 ITGA8 ITGB3BP ITGB8 ITGBL1 ITIH5 ITM2C ITPA IVD IYD JKAMP JMJD4 JPH2 KANSL2 KBTBD11 KBTBD2 KCNH1 KCNIP3 KCNK1 KCNK12 KCNN2 KCNN4 KCNS1 KCNS3 KCTD10 KDELR2 KDM1B KDM3B KDM4C KDM4D KEAP1 KHDC1 KIAA0232 KIAA0930 KIAA1328 KIF6 KIR2DS4 KIRREL1 KL KLF15 KLF17 KLHDC4 KLHDC9 KLHL12 KLHL24 KLHL36 KLHL7 KLHL9 KLK6 KLKB1 KLRG1 KLRK1 KMT5C KNSTRN KNTC1 KRIT1 KRT10 KRT14 KRT20 KRT6B KRT6C KRT82 KRT85 KRT86 KRTAP10-1 KRTAP10-11 KRTAP19-5 KRTAP3-1 KSR1 KTN1 KYAT3 L1TD1 L3HYPDH LACTB2 LAD1 LAMA5 LAMC2 LAMP5 LAP3 LARGE1 LARS2 LAYN LBX2 LCAT LCE2C LCP1 LDB3 LDHAL6B LDHC LEMD2 LEPROT LHFPL7 LHX2 LIAS LIG3 LIN52 LIPT1 LITAF LMAN2L LMLN LMO7 LNX2 LONP2 LOXL2 LPAR3 LPCAT2 LPCAT3 LPCAT4 LPIN2 LRIG2 LRP12 LRP1B LRPAP1 LRRC14 LRRC15 LRRC2 LRRC23 LRRC32 LRRC34 LRRC37A LRRC57 LRRC8C LRRC8E LRRFIP2 LRRN3 LSM14A LSM4 LSM8 LST1 LTBR LY75 LY86 LYN LYNX1 LYPD5 LYPLAL1 LYRM4 LYSMD4 LYZ LYZL2 MAB21L2 MACROD2 MAD2L1BP MAFK MAGI2 MAGOH MAMDC2 MAN1A2 MAN2B1 MAN2C1 MANBA MANEA MAP2K5 MAP3K20 MAP7 MAPDA MAPK12 MAPK1IP1L MAPK9 MAPKAPK2 MAPKBP1 MAPRE1 MAPRE2 MARCHF10 MARK3 MASP2 MAST1 MASTL MATN3 MAU2 MC1R MC2R MCAT MCC MCCC1 MCEE MCFD2 MCM3AP MCM9 MCMBP MCOLN2 MCPH1 MCTP2 MDGA1 MDM4 MDN1 MEAK7 MED13L MED17 MED31 MED4 MEOX2 MEPCE MEPE MESP1 MEST METAP2 METTL13 METTL18 METTL27 METTL4 METTL6 MFAP2 MFF MFN1 MFSD1 MGME1 MGMT MGST3 MICB MICU1 MIDEAS MIER1 MIMS1 MINK1 MIOX MIPOL1 MIS18A MIX23 MKLN1 MLC1 MLF1 MLH3 MLNR MLST8 MMAB MMP1 MMP15 MMP27 MMP3 MMS19 MMS22L MMUT MND1 MNMIP1 MOCOS MOG MON1A MON1B MORC2 MORC3 MORN4 MOV10L1 MOXD1 MPDZ MPP3 MPPE1 MRFAP1L1 MRGPRF MRPL19 MRPL2 MRPL30 MRPL34 MRPL35 MRPL39 MRPL42 MRPL53 MRPL54 MRPL57 MRPS10 MRPS21 MRPS25 MRPS9 MRS2 MS4A14 MS4A6E MSH2 MSH3 MSLN MSRA MT1E MT1F MT1X MTAP MTARC1 MTARC2 MTCH1 MTERF4 MTG1 MTHFD1 MTHFD1L MTHFR MTHFS MTIF3 MTMR7 MTTP MTUS2 MTX1 MUC20 MUCL3 MUL1 MVB12B MXRA7 MYBPC2 MYBPH MYCBPAP MYH10 MYH6 MYH7B MYH9 MYO10 MYO18B MYO19 MYO1D MYO6 MYOF MYOG MYOM1 MYOM2 N4BP2 N4BP2L2 NAAA NACC1 NADSYN1 NAGLU NAGPA NANS NAPB NAPRT NARS2 NAT14 NAV2 NBPF3 NCAM1 NCK1 NCKAP1L NCKIPSD NCLN NDE1 NDRG4 NDUFA10 NDUFA12 NDUFA3 NDUFA6 NDUFAF1 NDUFB1 NDUFB2 NDUFS3 NDUFS5 NDUFS6 NDUFV3 NEB NECAB3 NECAP1 NECTIN2 NEDD4L NEFH NEIL2 NEK11 NEK3 NEK6 NELFCD NEO1 NEURL1 NEUROG2 NFATC1 NFE2L3 NFKBIE NFX1 NGEF NGF NHERF2 NIBAN3 NIFK NINJ1 NINJ2 NIP7 NIPA1 NIPA2 NIT1 NKAPL NKD2 NKIRAS1 NKX2-3 NKX3-1 NLRC5 NLRP1 NLRP10 NLRP11 NLRX1 NME1 NME7 NME8 NMI NMNAT2 NMNAT3 NMRAL1 NMRK1 NMU NNT NOAZFP NOMO3 NOPCHAP1 NOSIP NOSTRIN NPC2 NPDC1 NPEPL1 NPHP1 NQO2 NR1D2 NR2C2 NRBP1 NRM NRP2 NSA2 NSF NSFL1C NSL1 NSMAF NSUN2 NSUN6 NT5C3A NT5C3B NT5DC1 NT5DC3 NT5M NTAQ1 NUCKS1 NUCLEOLIN NUDT13 NUDT14 NUDT2 NUDT4 NUDT5 NUFIP2 NUP62 NUP88 NVL OAS2 OAS3 OAZ1 OCA2 ODF2L OGFOD2 OLA1 OLFML1 OMA1 OPTN OR10A6 OR10H1 OR10S1 OR13C4 OR13C9 OR13D1 OR1B1 OR1D4 OR2A1 OR2D2 OR2L3 OR2Z1 OR52A1 OR5M11 OR5P2 OR5P3 OR5T3 OR6A2 OR7A17 OR7D2 OR8K3 ORAI2 OSBPL10 OSBPL5 OSCP1 OSGEP OSGEPL1 OSTM1 OTX1 OVGP1 OXA1L P2RX1 P2RY6 PAAF1 PACS1 PADI4 PAIP1 PAK1IP1 PAK4 PALM2AKAP2 PANK1 PANX1 PAQR8 PAX8 PAX9 PAXBP1 PBX3 PCBP3 PCCA PCCB PCDH18 PCDH9 PCDHA9 PCDHB12 PCDHB6 PCDHGA11 PCDHGB5 PCDHGC4 PCGF2 PDCD1LG2 PDCD4 PDCD5 PDCD6 PDE3A PDE3B PDE6A PDF PDGFRB PDHX PDIA4 PDIA5 PDIA6 PDILT PDK2 PDLIM1 PDLIM3 PDPN PDSS2 PDZD2 PDZD7 PELI2 PELO PEPD PEX11G PEX2 PEX3 PEX6 PEX7 PFAS PFDN1 PFKFB2 PFKFB3 PFN4 PGAM1 PGAP6 PGBD1 PGD PGGHG PGGT1B PGM2 PGM2L1 PGPEP1 PHETA2 PHF10 PHKG1 PHLDA2 PHOSPHO2 PHTF1 PHTF2 PI4K2A PIAS1 PICK1 PIERCE1 PIGN PIGP PIGV PIGX PIK3AP1 PILRB PIM3 PINX1 PITRM1 PIWIL2 PJA2 PKD2L1 PKIA PKIB PKNOX1 PLA1A PLA2G12A PLA2G15 PLA2G2F PLA2G4C PLA2G4F PLA2G5 PLA2R1 PLCB1 PLCB4 PLCL1 PLEKHA6 PLEKHF2 PLEKHH2 PLEKHM1 PLG PLGRKT PLIN1 PLLP PLPP6 PLSCR1 PLXNA4 PMEPA1 PNN PNPLA5 PNPLA7 PNPO POFUT2 POFUT3 POGK POGLUT1 POGLUT3 POLDIP2 POLL POLR1D POLR2C POLR2E POLR2J POLR2L POLR3K POMGNT1 POMGNT2 POMZP3 POPDC3 POSTN POU2F3 PPA2 PPFIA1 PPHLN1 PPIC PPIL3 PPIL6 PPM1M PPME1 PPP1CB PPP1R11 PPP1R13L PPP1R15A PPP1R15B PPP1R36 PPP2R1B PPP4R2 PPP4R3B PPP6R3 PPT2 PRCP PREB PRELP PRKAB1 PRKAG2 PRKAR1B PRKCA PRKCH PRKN PRMT2 PRMT3 PRMT6 PRMT8 PROCR PRPF31 PRPSAP2 PRRT1 PRSS21 PRSS3 PRSS35 PRTFDC1 PRXL2A PSAT1 PSCA PSG7 PSMD1 PSMD13 PSMD2 PSMD3 PSMD9 PSME3IP1 PSMF1 PSMG1 PSPH PTCH1 PTER PTGR1 PTGS1 PTN PTPA PTPN1 PTPN2 PTPRD PTPRE PUS3 PUS7 PUS7L PUSL1 PWP2 PXK PXT1 PYROXD2 QRSL1 QSOX2 RAB11FIP2 RAB14 RAB15 RAB20 RAB21 RAB24 RAB27B RAB30 RAB33B RAB3B RAB3GAP2 RAB5A RAB6B RABEP1 RABIF RABL6 RAD50 RAD51 RAET1E RALA RALGPS2 RAMP1 RAMP3 RANGRF RAP1A RARRES1 RARS2 RASEF RASIP1 RBBP8NL RBBP9 RBCK1 RBM25 RBM6 RBMS2 RC3H1 RCAN1 RCBTB1 RCCD1 RCHY1 RDH13 REEP1 REEP3 REL RELA RELB REPIN1 REPS1 REST REV1 REV3L RFFL RFTN1 RFX1 RFX2 RFX3 RGS11 RGS14 RGS18 RGS2 RGS3 RGS6 RHBDD3 RHBDL3 RHOBTB1 RHOBTB2 RHOJ RHOQ RHOU RIC3 RIMBP2 RIMS1 RIOK2 RIOK3 RMDN1 RNASE10 RNASE2 RNASE9 RNASET2 RNF138 RNF14 RNF167 RNF39 RNF8 RNPEP RORA ROS1 RP9 RPA1 RPF2 RPH3AL RPL13 RPL28 RPL36AL RPN1 RPP25 RPP38 RPS21 RPS8 RPTOR RRAGA RRBP1 RRM1 RRM2B RRN3 RRP15 RRP1B RRP7A RSL1D1 RSPH1 RSPH3 RSRC1 RSU1 RTF2 RTN4IP1 RTN4RL1 RTP3 RTP4 RUFY1 RUNX1T1 RUNX2 RWDD1 RWDD2B RYBP S100A13 S100P SALL4 SAMD14 SAMD9L SAMM50 SAP30L SAR1A SATB1 SAYSD1 SCAMP5 SCAPER SCCPDH SCD5 SCGB3A1 SCHIP1 SCIMP SCMH1 SCO2 SCRN2 SCRT2 SDC2 SDF4 SDHA SDK2 SDR39U1 SDS SEC13 SEC14L3 SEC22A SEC61A1 SEC62 SELENOT SELL SEMA3E SEMA4B SEMA4G SEMA5A SENP2 SERINC2 SERPINA3 SERPINB1 SERPINB5 SERPINB8 SERPINC1 SERPINF1 SERTAD4 SESN3 SESTD1 SETD6 SETX SEZ6L2 SFTA2 SFTPD SFXN1 SGIP1 SGTA SH2D2A SH3RF2 SH3TC1 SH3YL1 SHANK1 SHH SHISA5 SHMT1 SHTN1 SIL1 SIM2 SIPA1 SIRAL2 SIRT6 SKIC2 SLA SLC11A1 SLC11A2 SLC12A6 SLC14A1 SLC14A2 SLC15A4 SLC16A6 SLC17A5 SLC18A1 SLC18B1 SLC1A1 SLC1A2 SLC1A4 SLC20A2 SLC22A15 SLC22A17 SLC22A5 SLC24A1 SLC25A12 SLC25A15 SLC25A16 SLC25A24 SLC25A34 SLC25A37 SLC26A4 SLC2A12 SLC2A5 SLC2A8 SLC2A9 SLC30A1 SLC30A5 SLC35E4 SLC36A1 SLC36A4 SLC37A1 SLC39A11 SLC39A4 SLC44A3 SLC49A3 SLC4A11 SLC5A4 SLC5A5 SLC5A6 SLC67A1 SLC6A1 SLC6A16 SLC7A14 SLC7A5 SLC7A9 SLC9D1 SLCO1C1 SLF1 SLF2 SLIT1 SLPI SMAD2 SMAD6 SMAD9 SMAP1 SMAP2 SMARCA4 SMARCD2 SMARCD3 SMARCE1 SMCO4 SMG5 SMG7 SMIM19 SMIM8 SMOC1 SMPD2 SMU1 SMUG1 SNAP23 SNAP29 SNAP47 SNAPC1 SNIP1 SNRNP25 SNRNP48 SNRPA1 SNTB1 SNX13 SNX16 SNX17 SNX19 SNX25 SOAT1 SORCS2 SORCS3 SOX11 SOX2 SOX8 SP1 SPACA9 SPARCL1 SPART SPATA20 SPATC1L SPINK2 SPINK4 SPINT2 SPIRE2 SPMAP2 SPMIP4 SPPL2A SPPL3 SPRED2 SPRR2B SPRTN SPSB1 SPSB2 SPTBN4 SPTBN5 SPTY2D1 SQOR SQSTM1 SRD5A3 SRGAP1 SRP54 SRP68 SRP9 SRPK2 SRR SSBP3 SSPN SSR1 SSX2IP ST3GAL3 ST3GAL6 ST6GAL1 ST6GALNAC2 ST7L STAM2 STAMBPL1 STAP1 STARD10 STARD3 STAT4 STAT6 STEAP3 STIMATE STK17A STK24 STK38L STK40 STMN4 STN1 STOML1 STON1 STON2 STOX1 STPG1 STX16 STX17 STX19 STX2 STX3 STX8 STYXL1 SUCLG2 SULT1E1 SUMF1 SUMO3 SUPT3H SUPT4H1 SURF1 SURF6 SUSD1 SUSD3 SV2C SVBP SYT16 SYTL2 TAC1 TACC1 TACR1 TACR2 TAF13 TAF1B TAF6 TAF8 TAFA1 TAGLN2 TAMM41 TANGO2 TAPBPL TARS2 TBC1D1 TBC1D15 TBC1D22B TBC1D32 TBC1D4 TBCD TBCE TBX2 TBX5 TC2N TCEANC2 TCF15 TCF21 TCF3 TCFL5 TCL1B TCN2 TCOF1 TCP10L TCP11L1 TCP11L2 TCTA TDRD10 TDRD3 TDRD9 TECPR2 TECR TEDC1 TEKT3 TENT5A TERF1 TFCP2 TFF1 TFRC TGDS TGFB2 TGFBRAP1 THAP9 THEM4 THOC5 THRAP3 THUMPD3 THY1 TICAM2 TIFA TIMM10 TIMM22 TIMM23 TIMM44 TK1 TKT TLCD3A TLNRD1 TLX1 TM2D1 TM2D2 TM4SF4 TM7SF3 TM9SF1 TMBIM1 TMBIM4 TMC4 TMC6 TMCC3 TMCO5A TMED4 TMED5 TMEM102 TMEM106C TMEM108 TMEM116 TMEM123 TMEM171 TMEM200A TMEM201 TMEM204 TMEM207 TMEM230 TMEM237 TMEM245 TMEM25 TMEM255B TMEM38B TMEM50A TMEM50B TMEM65 TMEM80 TMEM9 TMEM9B TMPO TMPRSS11A TMPRSS2 TMPRSS3 TMTC4 TMX1 TMX4 TNFAIP8 TNFRSF10A TNFRSF10B TNFRSF11B TNFSF11 TNNC1 TNNC2 TNNI1 TNNI3K TNP2 TNPO3 TNS3 TOB1 TOM1L1 TOMM7 TOR1A TOR3A TOX4 TP53BP2 TPBG TPCN1 TPCN2 TPGS1 TPGS2 TPI1 TPK1 TPP1 TPP2 TPPP2 TPRKB TPST2 TRA2A TRABD TRAF3IP2 TRAK1 TRAPPC2L TRIM2 TRIM3 TRIM32 TRIM35 TRIM4 TRIM45 TRIM5 TRIM65 TRIM68 TRIP4 TRIT1 TRMO TRMT61A TRNAU1AP TRNT1 TRPC4AP TRPT1 TRPV2 TRPV4 TSEN54 TSFM TSGA10IP TSHZ1 TSLIG3C TSPAN10 TSPAN14 TSPAN2 TSPEAR TSPO TSPYL4 TSPYL5 TSSK4 TSTD2 TTC19 TTC23 TTC7A TTF2 TTL TTLL1 TTLL11 TTLL12 TTLL6 TUBA1C TUBD1 TUBE1 TUBG2 TUBGCP2 TUBGCP3 TUFM TUSC1 TUT7 TVP23B TWSG1 TXLNB TXN2 TXNDC5 TXNDC8 TXNL4A TYW1 TYW2 TYW3 U2AF1L4 UBAC1 UBALD2 UBAP1 UBAP2L UBE2D1 UBE2L3 UBE2Z UBFD1 UBL3 UBXN8 UCHL3 UGCG UGGT2 UGT1A5 UMPS UNC50 UNG UPF3A UPK3A UQCC1 UQCC2 URB2 UROD UROS USF1 USH1G USP10 USP14 USP25 USP31 USP34 USP36 USP4 USP44 USP48 USPL1 UTP15 UTP4 UTS2B UVSSA VAMP1 VAMP3 VAPA VARS2 VAV3 VCPKMT VEPH1 VEZT VKORC1L1 VN1R1 VNN1 VPREB3 VPS11 VPS26B VPS36 VRK3 VTA1 VWA5A WASHC3 WBP1L WDFY2 WDR18 WDR20 WDR25 WDR31 WDR4 WDR41 WDR48 WDR55 WDR6 WDR7 WDR77 WDSUB1 WFDC3 WFS1 WLS WNK1 WNT3A WNT4 WRAP73 WT1 WWOX XPO6 XRCC1 XYLB YBEY YEATS4 YES1 YIPF7 YWHAE YWHAZ ZBED2 ZBTB12 ZBTB45 ZBTB7A ZCCHC17 ZCRB1 ZDHHC14 ZDHHC17 ZDHHC18 ZDHHC21 ZDHHC3 ZDHHC5 ZFAND1 ZFAND2A ZFAND4 ZFHX4 ZFP1 ZFP28 ZFP64 ZFPM2 ZHX2 ZIC4 ZIM2 ZKSCAN2 ZKSCAN3 ZKSCAN7 ZMAT4 ZMPSTE24 ZMYM1 ZMYM2 ZNF132 ZNF160 ZNF165 ZNF17 ZNF175 ZNF195 ZNF20 ZNF211 ZNF213 ZNF215 ZNF23 ZNF232 ZNF25 ZNF264 ZNF266 ZNF280D ZNF285 ZNF286A ZNF3 ZNF311 ZNF318 ZNF319 ZNF320 ZNF333 ZNF334 ZNF34 ZNF341 ZNF354A ZNF396 ZNF404 ZNF418 ZNF419 ZNF420 ZNF425 ZNF431 ZNF454 ZNF468 ZNF471 ZNF480 ZNF485 ZNF493 ZNF500 ZNF513 ZNF514 ZNF544 ZNF564 ZNF573 ZNF575 ZNF577 ZNF581 ZNF584 ZNF585A ZNF586 ZNF593 ZNF596 ZNF605 ZNF607 ZNF626 ZNF648 ZNF654 ZNF664 ZNF669 ZNF696 ZNF701 ZNF707 ZNF75A ZNF79 ZNF8 ZNF85 ZNRD2 ZRANB1 ZSCAN31 ZXDC ZYG11B
Column: pgen.1001279.s014.xls-TableS6-Gene_ID
Caption: start site (TSS) and SNP category (i.e. intronic, 3′UTR, coding etc) are presented in **Table S6**  Summary of independent cis-eQTLs at 5% FDR.(0.89 MB XLS)  Click here for additional data file

Genes (456): ABCG2 ABCG4 ABCG8 ABITRAM ABL2 ABT1 ACBD3 ADH4 ADM2 ADORA1 AFF3 AGR2 AKAP8L ANGPTL1 ANK2 ANO4 ANO7 ANP32E ANXA13 ANXA5 APBA1 API5 APOL4 ARCN1 ARFIP2 ARHGEF10 ARPP19 ASIC4 ATP11A ATP5MC1 ATP5PO ATP6V0A1 ATP6V1G3 ATP9B BAAT BARHL2 BIK BLOC1S3 BLOC1S5 BLVRA BMP6 BORCS5 BPIFC BRD1 BTG3 C12orf60 C19orf12 C1QTNF8 C1orf94 C22orf31 C6orf62 C6orf89 CA2 CA8 CACUL1 CAGE1 CBR3 CCDC27 CCDC66 CCHCR1 CCL15 CD69 CDIN1 CDK7 CDSN CEACAM19 CEBPB CELA3B CENPV CETN1 CFAP251 CFL2 CHCHD4 CHD1 CHIT1 CHRNB2 CHST3 CLIC5 CLIP3 CLTCL1 COA7 COMMD10 COMMD6 COPB1 COPB2 COX6B1 CPM CRHR2 CRYBB1 CSMD1 CSNK1A1 CST4 CTCFL CTLA4 CWF19L2 CYFIP2 CYLD CYP3A43 CYP7A1 DAPK3 DARS1 DCAF4L2 DCHS2 DDX59 DEFB119 DEPP1 DEXI DHDDS DIPK1A DMRT2 DMXL1 DNAAF1 DNAJB6 DNHD1 DNTTIP1 DPPA2 DRD2 DRG1 DRG2 DSTYK DTWD2 DUSP18 DUXA DYNC1I2 EDC3 EIF3G ELAVL2 EMC6 EPG5 ERCC5 ERGIC2 ETV2 FAM13A FAM181A FANCA FBXL17 FBXO16 FBXW2 FGF10 FGF4 FGL1 FHIP1B FNBP1L FRRS1L FSTL5 FUCA2 GABRA1 GADL1 GALNT2 GAS2L1 GC GCNT2 GDF2 GGT6 GIPC3 GJA4 GLP2R GLRA1 GNPTG GNRH2 GORAB GPR135 GRM5 GRP GSC2 GSDMA GSX2 H2AC13 H2BC17 HAUS3 HBS1L HDDC3 HEBP1 HELB HMGB1 HOOK1 HOXA3 HRH4 HSPA14 HSPA2 HSPA4 HTR3E IFI44L IFNA7 IFT74 IGSF10 IL10RB IL19 IL22RA1 IL9 IMMP2L IPCEF1 IYD KBTBD2 KCNIP3 KCNN2 KDM4C KDM4D KIR2DS4 KLF15 KLRK1 KRT20 KRT6C KRT85 KRTAP10-1 KRTAP10-11 KRTAP19-5 KRTAP3-1 LARGE1 LDB3 LDHAL6B LHFPL7 LIAS LPAR3 LPIN2 LRP1B LRRN3 LSM14A LTB4R2 LYSMD4 LYZL2 MACROD2 MAGI2 MAGOH MANEA MAPKAPK2 MARCHF10 MASP2 MCEE MDGA1 MDN1 METTL6 MICU1 MIER1 MLNR MMP1 MMP15 MNMIP1 MRPL57 MSRA MT1E MTCH1 MTHFD1 MTIF3 MTUS2 MYO10 MYO6 NANS NCK1 NIBAN3 NIT1 NKX2-3 NLRP10 NOMO3 NOSIP NR2C2 NRM NSUN2 NUCKS1 NUDT4 OAZ1 OGFOD2 OR10H1 OR10S1 OR13C4 OR13D1 OR1D4 OR2A7 OR2D2 OR2L3 OR2Z1 OR5M11 OR5P2 OR5T3 OR6A2 OR7A17 OSGEPL1 OTX1 OVGP1 PACS1 PAK1IP1 PAK4 PALM2AKAP2 PAXBP1 PCCB PCDH18 PCDHGA11 PCDHGB5 PCDHGC4 PDE3B PDE6A PDGFRB PDILT PDZD7 PEX3 PFKFB3 PIAS1 PINX1 PLA2G12A PLA2G2F PLEKHA6 PLIN1 PLLP POLL PPA2 PPFIA1 PPP1R15B PPP1R36 PRKAG2 PRKN PRMT3 PRMT8 PSMG1 PXK PXT1 RAB33B RABL6 RAD51 RALA RAMP3 RBBP8NL RBBP9 RBP3 RCAN1 RELA REV3L RFTN1 RGS2 RHOBTB1 RHOBTB2 RIMBP2 RIOK2 RNASE10 ROS1 RWDD2B S100P SCGB3A1 SDHA SDK2 SEC13 SEC14L3 SELE SEMA3E SERPINB5 SERPINB8 SFTA2 SGTA SHANK1 SHH SIRT6 SLC18A1 SLC18B1 SLC25A24 SLC30A5 SLC36A4 SLC5A4 SLC5A5 SLC7A5 SLCO1C1 SLF2 SLIT1 SMARCD2 SNX13 SORCS3 SOX2 SOX8 SPINK4 SPRR2B SPSB1 SPTBN4 SSBP3 ST3GAL3 ST3GAL6 STAM2 STARD3 STK40 STN1 SULT1E1 SURF2 SV2C SYTL2 TAC1 TAF6 TAFA1 TARS2 TBC1D22B TCF15 TCOF1 TDRD10 TECR TFF1 THAP9 TM4SF4 TMBIM1 TMCO5A TMED5 TMEM102 TMEM123 TMPRSS11A TMPRSS2 TMX1 TMX4 TNFSF11 TOM1L1 TP53BP2 TPCN1 TPPP2 TRIM32 TRMT61A TRNAU1AP TSEN54 TSGA10IP TSPEAR TSPYL5 TSSK4 TTLL11 TTLL6 TUBA1C TUBD1 TXNDC8 TYW1 URB2 USH1G USP10 USP31 USP34 USP44 UTS2B VAV3 VWA5A WNK1 YEATS4 YWHAE YWHAZ ZBTB12 ZDHHC3 ZFP28 ZKSCAN3 ZMAT4 ZMYM2 ZNF232 ZNF320 ZNF341 ZNF354A ZNF425 ZNF468 ZNF471 ZNF480 ZNF513 ZNF585A ZNF607 ZNF648 ZNF701 ZNF707 ZNF8 ZNRD2
Column: pgen.1001279.s022.xls-TableS14-RefSeqGene
Caption: 5% FDR and non-significant, P>0.05, in all three remaining conditions. In total, 162/485 genes (**Table S14**)  Treatment-specific cis-eQTLs validated in global AE test.(0.09 MB XLS)  Click here for additional data file

Genes (23): AKR1B10 BMP6 CDSN CXCL8 EDC3 FGF7 FKBP5 FRZB GPX3 HES1 ID1 ID3 LEP MYO6 NR4A2 OMD RCAN1 SFRP1 SOX8 SPON1 TMBIM1 TNC ZNF480
Column: pgen.1001279.s025.xls-TableS17-Gene
Caption: the Primer3 v. 0.4.0 software (http://frodo.wi.mit.edu/) and all primer sequences can be found in **Table S17**  Primer sequences.(0.02 MB XLS)  Click here for additional data file

Genes (153): ABCG2 ABT1 AKAP8L ANGPTL1 ANXA13 API5 ATP5PO ATP6V0A1 BAAT BARHL2 BLOC1S3 BLOC1S5 BLVRA BMP6 BPIFC BRD1 BTG3 C19orf12 C1orf94 C6orf62 C6orf89 CDIN1 CEACAM19 CHCHD4 CLIP3 COX6B1 CRYBB1 CSMD1 CSNK1A1 CTCFL CTLA4 CWF19L2 CYFIP2 CYP7A1 DCAF4L2 DEXI DHDDS DMXL1 DPPA2 DRD2 DRG2 DUXA DYNC1I2 EIF3G EMC6 ERCC5 FANCA FBXL17 FBXW2 FGF4 GADL1 GCNT2 GJA4 GLP2R GLRA1 GNRH2 GPR135 GRP GSC2 GSX2 H2AC13 H2BC17 HEBP1 HELB HSPA14 HSPA4 HTR3E IFI44L IFNA7 IYD KCNIP3 KDM4D KLRK1 KRT6C KRTAP19-5 KRTAP3-1 LPIN2 MAPKAPK2 MASP2 MDGA1 METTL6 MMP15 MSRA MT1E MTCH1 MTIF3 NKX2-3 NOSIP NUCKS1 OR10S1 OR2D2 OR5P2 PAK4 PAXBP1 PCCB PCDH18 PCDHGA11 PCDHGB5 PFKFB3 PIAS1 PLIN1 PPA2 PRKN RABL6 RAD51 RAMP3 RBBP8NL RBBP9 RCAN1 RFTN1 RGS2 RHOBTB1 RIMBP2 ROS1 S100P SDK2 SEC14L3 SERPINB8 SIRT6 SLC18B1 SLIT1 SORCS3 SPINK4 STARD3 SULT1E1 SV2C SYTL2 TAFA1 TECR TERF1 THAP9 TMED5 TMEM123 TMPRSS11A TMX1 TNFSF11 TPPP2 TRIM32 TRMT61A TRNAU1AP TSEN54 TSGA10IP TSPEAR USH1G UTS2B VWA5A WNK1 YWHAE ZMAT4 ZNF468 ZNF707 ZNF8 ZNRD2
Column: pgen.1001279.s017.xls-TableS9-Unnamed_1
Caption: to ∼2.5% (all treatment-specific cis-eQTLs at 5% FDR are presented in Table S7, S8, **S9**)  PGE2-specific cis-eQTLs at 5% FDR.(0.09 MB XLS)  Click here for additional data file

Genes (440): ABCG1 ABITRAM ACOT2 ACTG1 ACYP2 ADA2 ADAMTS2 ADAMTSL2 ADAMTSL3 ADGRB3 AKR1C1 ALOX15B ANKRD37 ANO2 ANO7 AP1S1 APOL4 AQP9 ARHGAP15 ARHGAP9 ASB5 ATF3 ATF7 ATG101 AURKAIP1 AUTS2 B3GALT6 B4GALNT3 BAG3 BATF BCAS1 BHLHE22 BICDL1 BIK BMERB1 BNIP1 BNIP3 BRI3BP C22orf31 C6orf15 C9orf152 CA2 CA8 CA9 CAPN3 CAPRIN1 CASP6 CBFA2T3 CBLL1 CBLN4 CBR3 CBX5 CCL1 CCN6 CCR7 CCSER2 CD38 CD48 CD70 CDC34 CDCA7 CDCA7L CDCP1 CDK5R1 CERCAM CHAC1 CHD7 CHI3L1 CHI3L2 CKMT2 CLDN23 CNDP1 CNTN6 CNTNAP2 COCH COL15A1 COL6A2 CORIN CPEB4 CPT1C CRLF1 CSMD1 CSMD2 CSRNP1 CTDP1 CTRL CXCL10 CXCL11 CXCL9 CXCR5 CYP1B1 CYP24A1 DES DGCR8 DHFR2 DHRS9 DIRAS2 DNAJB1 DOCK1 DPYSL2 DUS2 DUSP1 EBI3 EEF1A2 EGFL8 EIF4A3 ELAVL3 EMCN EPHB3 ERAP1 ERBB3 EYA4 F3 FAM131A FBLN1 FBLN2 FBXW11 FCGR2A FLII FLVCR1 FNBP1 FOLR3 FOXC2 FSTL5 FTCD FXYD6 GAA GABRA5 GALNT12 GAS6 GBP5 GEM GLCCI1 GLDC GLT1D1 GNAL GPAM GPATCH3 GPR160 GPR19 GTF3C1 GTF3C4 GTSF1 GULP1 H3-3B H3C8 H4C5 H4C8 HBD HCST HDAC7 HERC1 HERC5 HLA-DMA HLF HMX2 HNRNPH1 HOMEZ HOXD10 HOXD11 HSP90AA1 HSPBP1 IDO1 IFI27 IFI44L IFNB1 IGSF3 IL10RA IL17D IL1RN ILDR1 INPP5D IRAG1 IRF4 ITPK1 KCNA4 KCNAB1 KCND2 KCNIP1 KCNIP3 KCNJ2 KCNS3 KCNT1 KDM4C KHNYN KLF10 KLF4 KMT5C KRT14 KRT23 LBX2 LGR5 LMCD1 LPL LPP LRRN1 LST1 MAN1A1 MANEA MAP1LC3C MAP4K2 MAPK13 MECOM MFAP5 MFF MFNG MGAT4B MLKL MMP11 MMP3 MND1 MRAP2 MRPL53 MS4A7 MSR1 MTNR1B MTPN MTUS1 MUL1 MX1 MX2 MXRA7 MXRA8 MYB MYBPC2 MYH6 MYH7 MYO18B MYO6 MYOG MYRIP NABP2 NAPRT NCAM1 NCKAP1L NCS1 NDUFB7 NDUFS4 NEB NEFL NEFM NEK11 NFKBIE NGEF NIBAN3 NLRP2 NME4 NPPB NR4A1 NRBP1 NRCAM NRG3 NSMAF NTNG1 NUMB NUP153 NUP210 OAS1 OAS2 OAS3 OASL OCA2 OPCML OR1B1 OR1L8 OR3A2 OR7D2 OTX1 OXTR P2RX5 PAQR7 PARP9 PCDH20 PCDHB8 PCSK6 PDE11A PELP1 PGM5 PI16 PIM1 PIP PIP4P1 PLCG2 PLEKHA3 PLEKHA6 PLEKHG1 PLPP4 PMAIP1 PMP2 POMZP3 PON1 POU3F2 PPIL3 PPM1K PPME1 PPP1R10 PPP1R12C PPP2R2B PPP4R4 PRKCA PSMD3 PSORS1C1 PTER PTGER2 PTGIS PTGS2 PTK2B PTPRR PTPRZ1 RAD23B RASA4 RASGRP1 RCC2 REL RELN RFK RFX5 RGS18 RGS2 RGS7 RGS7BP RIN3 RNASE1 RNF180 RPL7L1 RPS14 RPS6KC1 RRP7A RSAD2 RSPH1 RTP2 RTP4 RUBCNL RWDD2B SAMD12 SASS6 SATB1 SCCPDH SCG5 SCIMP SDHAF3 SDR39U1 SEC61A1 SELENOW SELP SEMA4D SEMA4G SEMA6A SERPINA9 SERPINB2 SGCA SGCD SGSH SH2D3C SHANK2 SHD SHISA4 SLAMF1 SLC15A4 SLC18B1 SLC37A1 SLIT3 SLN SMOX SORBS1 SORCS2 SPATC1L SPICE1 SPRR3 SPTY2D1 SREBF2 SRP9 SSBP3 STAMBPL1 STRA6 STXBP5 SUPT20H SUSD3 SYPL1 SYTL2 TAP1 TASOR TBC1D20 TBX20 TC2N TECR TFAP2A THBS1 TIMD4 TLE3 TLR2 TMC6 TMC8 TMEM109 TMEM184B TMEM260 TMEM35A TMEM50A TMEM65 TMEM98 TMPRSS3 TNFSF14 TNNC1 TNNT1 TRAM2 TRIM61 TRIP11 TSC2 TSHZ1 TTLL7 TXLNB TYROBP UBE2G1 UBR4 UBXN6 UNC5B UPB1 USPL1 VNN2 VTCN1 WBP4 WFDC3 WFDC9 WNT9B XIRP1 XKR4 YARS1 ZBP1 ZBTB18 ZBTB32 ZBTB5 ZCCHC3 ZFAND2A ZNF217 ZNF22 ZNF222 ZNF410 ZNF425 ZNF681 ZSCAN31
Column: pgen.1001279.s019.xlsx-TableS11-Gene_ID
Caption: with any treatment compared to 932 at similar FDR using the approach described above (**Table S11**)  Significant SNP*treatment interactions.(0.06 MB XLSX)  Click here for additional data file

Genes (8): CA2 CDSN EDC3 MYO6 PLEKHA6 TMBIM1 USP10 ZNF480
Column: pgen.1001279.s020.xls-TableS12-Gene
Caption: able to successfully validate treatment specific cis-regulation of the MYO6 locus (Figure 4 and **Table S12**)  Treatment-specific cis-eQTLs validated in sequenced-based AE test.(0.02 MB XLS)  Click here for additional data file

Genes (199): A2M ABCA13 ABCC9 ABCG1 ABI3BP ABLIM2 ABTB3 ACAN ADAMTS12 ADAMTS14 ADAMTS2 ADAMTSL1 ADGRF4 ADH1B ADTRP AFAP1L1 AKAP12 ALDH3A1 ANGPT1 ANK3 ANTXR1 AOX1 AUTS2 B4GALT5 BAALC BACH2 BAIAP2 BIRC3 BMPR1B BMPR2 BTN3A2 C1QTNF7 CACNA1C CACNB2 CCDC146 CCDC3 CCND2 CDH13 CFAP299 CFH CGNL1 CHRM3 CHRNA2 CHST1 CHST11 CNTNAP2 COL13A1 COL27A1 CTIF CYTH4 DGKG DLC1 DOCK2 DYNC1I1 EBF2 EPHA4 ERG ESM1 EVA1A EXOC2 EYA2 FAM107A FANK1 FBXO16 FGD6 FMN1 GABBR2 GALNT18 GFM1 GGTA1 GLDN GPLD1 GRIN2B GRIP2 GUCY2D HDAC9 HLA-DPB1 ICA1 IGSF9B IL31RA INPP4B ISM1 ITGA4 ITGB2 ITSN1 KALRN KBTBD11 KCNH1 KIAA1217 KIF6 KIFC3 KSR2 LAMA2 LAMB1 LCORL LDB2 LHPP LOXL4 LTBP1 MAGI2 MAML3 MAST4 MCTP2 MEDAG MFHAS1 MICAL2 MSI2 MTSS1 NALF1 NAV2 NAV3 NCALD NLGN1 NOD2 NPAS3 NR5A2 NRG2 NTN1 OAT OSBPL1A PALM2AKAP2 PAMR1 PARD3B PARVB PAX8 PCLO PCSK5 PDE4D PDZRN3 PFKFB4 PHF21B PIBF1 PITPNC1 PLA2G2A PLXNA4 POLR3A POU2F2 PPARG PPIL6 PPP2R2C PRDM15 PRKCH PRPH2 PSORS1C1 PTGIS PTK2B PTPRE RAP1GAP2 RASSF4 RGS3 RGS7 RNF144B ROBO1 RORA RPS6KA2 RPTOR SARDH SCFD2 SCHIP1 SEMA5A SGCZ SHISAL1 SIL1 SLAIN2 SLC14A1 SLC1A2 SLC22A3 SLIT3 SMOC1 SMOX SORBS2 SORCS2 SOX5 SPOCK1 SRGAP3 ST6GAL1 ST8SIA5 STON2 SYNDIG1 SYNPO2 TACC2 TBXAS1 TC2N TEK TENM2 TENM4 TIAM1 TMEM132B TMEM176A TNC TNFRSF11A TRIM52 TRPM3 VEPH1 WDPCP WWOX ZFPM2 ZNF80 ZSCAN31
Column: pgen.1001279.s023.xls-TableS15-Gene_name
Caption: allelic expression differences. We observed 16–84 genes (at 12–25% FDR, see Methods) per sample (**Table S15**)  DEX-specific AE.(0.03 MB XLS)  Click here for additional data file

Genes (134): ABITRAM ADH4 ADORA1 AGR2 ANO4 ANO7 ANXA5 ARHGEF10 ASIC4 BIK BORCS5 C1QTNF8 CA2 CA8 CAGE1 CCHCR1 CD69 CDSN CEBPB CELA3B CETN1 CFAP251 CFL2 CHD1 CHRNB2 CLIC5 CLTCL1 COA7 CPM CRHR2 CST4 DARS1 DCHS2 DMRT2 DNAAF1 DNTTIP1 DRG1 DSTYK EDC3 EIF3G FAM181A FNBP1L FSTL5 GABRA1 GALNT2 GAS2L1 GC GGT6 HMGB1 HOOK1 IFT74 IGSF10 KCNN2 KDM4C KIR2DS4 KRTAP10-1 LARGE1 LDHAL6B LPAR3 LYSMD4 MACROD2 MAGI2 MANEA MARCHF10 MCEE MDN1 MYO10 MYO6 NIT1 NRM NUDT4 OGFOD2 OR13D1 OR1D4 OR2A7 OR2Z1 OR6A2 OR7A17 OTX1 PACS1 PALM2AKAP2 PDGFRB PDZD7 PEX3 PLA2G12A PLA2G2F PLEKHA6 PLLP PPP1R15B PRKAG2 PRMT8 RALA RELA REV3L RHOBTB2 RNASE10 SELE SEMA3E SERPINB5 SLC18A1 SLC36A4 SLC5A5 SLCO1C1 SLF2 SOX2 SPRR2B SPTBN4 SSBP3 ST3GAL6 STAM2 STK40 SURF2 TDRD10 TMBIM1 TMPRSS2 TMX4 TOM1L1 TPCN1 TSPYL5 TTLL6 TUBD1 TXNDC8 USP10 USP44 YEATS4 YWHAZ ZBTB12 ZFP28 ZKSCAN3 ZMYM2 ZNF232 ZNF341 ZNF480 ZNF513
Column: pgen.1001279.s015.xls-TableS7-Unnamed_1
Caption: FDR was increased to ∼2.5% (all treatment-specific cis-eQTLs at 5% FDR are presented in **Table S7**)  DEX-specific cis-eQTLs at 5% FDR.(0.34 MB XLS)  Click here for additional data file

Genes (174): ABCG4 ABCG8 ABL2 ACBD3 ADM2 AFF3 ANK2 ANP32E APBA1 APOL4 ARCN1 ARFIP2 ARPP19 ATP11A ATP5MC1 ATP6V1G3 ATP9B C12orf60 C22orf31 CACUL1 CBR3 CCDC27 CCDC66 CCL15 CDK7 CENPV CHIT1 CHRNB2 CHST3 COMMD10 COMMD6 COPB1 COPB2 CYLD CYP3A43 DAPK3 DDX59 DEFB119 DEPP1 DIPK1A DNAJB6 DNHD1 DTWD2 DUSP18 ELAVL2 EPG5 ERGIC2 ETV2 FAM13A FBXO16 FGF10 FGF4 FGL1 FHIP1B FRRS1L FUCA2 GDF2 GIPC3 GNPTG GORAB GRM5 GSDMA HAUS3 HBS1L HDDC3 HOXA3 HRH4 HSPA2 IL10RB IL19 IL22RA1 IL9 IMMP2L IPCEF1 KBTBD2 KLF15 KRT20 KRT85 KRTAP10-11 LDB3 LHFPL7 LIAS LRP1B LRRN3 LSM14A LTB4R2 LYZL2 MAGOH MICU1 MIER1 MLNR MMP1 MNMIP1 MRPL57 MTHFD1 MTUS2 NANS NCK1 NIBAN3 NLRP10 NOMO3 NR2C2 NSUN2 OAZ1 OR10H1 OR13C4 OR2L3 OR5M11 OR5T3 OSGEPL1 OVGP1 PAK1IP1 PCDHGC4 PDE3B PDE6A PDILT PINX1 POLL PPFIA1 PPP1R36 PRMT3 PSMG1 PXK PXT1 RAB33B RBP3 RIOK2 RWDD2B SCGB3A1 SDHA SEC13 SFTA2 SGTA SHANK1 SHH SLC25A24 SLC30A5 SLC5A4 SLC7A5 SMARCD2 SNX13 SOX8 SPSB1 ST3GAL3 STN1 TAC1 TAF6 TARS2 TBC1D22B TCF15 TCOF1 TERF1 TFF1 TM4SF4 TMCO5A TMEM102 TP53BP2 TSSK4 TTLL11 TUBA1C TYW1 URB2 USP31 USP34 VAV3 ZDHHC3 ZNF320 ZNF354A ZNF425 ZNF471 ZNF585A ZNF607 ZNF648 ZNF701
Column: pgen.1001279.s016.xls-TableS8-Unnamed_1
Caption: increased to ∼2.5% (all treatment-specific cis-eQTLs at 5% FDR are presented in Table S7, **S8**)  BMP-2-specific cis-eQTLs at 5% FDR.(0.39 MB XLS)  Click here for additional data file

Paper: PMC3024267
